Paper: PMC13733919 (part 1 of 2)
Gene lists read by software from the paper's tables and supplementary files (Rummagene). Names were converted to human gene symbols, whatever the organism studied; row order is not kept.

Column: media-4.xlsx-WT_Tau-gene_name
Genes (94): AAMDC, ABCG1, ACAP3, ADARB2, ADD2, ALG12, APBA2, ARHGAP39, ASAP2, ATP11A, AUTS2, CACNA1C, CACNA2D1, CAMTA1, CDH4, CHST8, CTBP1, CTNND2, CYP4V2, DBN1, DCX, DHFR, DIP2C, DLGAP4, DPYSL2, DYNLL1, DYNLL2, GAS6, GCNT1, GPC2, GPI, GREM2, GSE1, HECTD4, HECW1, HFM1, KCNJ6, KIAA0825, KIAA1549L, KIF5C, KIRREL3, KLHL29, LRP1, LRRC27, LSS, LUC7L, MAGED4B, MAML3, MAP2, MDGA1, MGRN1, MT-CO1, MT-CO2, NALF1, NCAM1, NCOR2, ONECUT3, PBX1, PDE9A, PEPD, PIAS4, PLXNA4, PTPRN2, PWWP2B, PXDN, RBFOX3, RILPL1, RIMBP2, RYR2, SDC3, SEMA4D, SEZ6L, SHC2, SHISA7, SLC19A1, SLCO5A1, SLIT3, SORCS2, TAFA5, TBC1D22A, TBC1D31, TBCD, TMEM107, TMEM178B, TOM1, TSC22D1, TSPAN13, TTF1, TUBA1A, TUBA1B, TUBB2B, XXYLT1, ZDHHC14, ZNF407

Column: media-4.xlsx-V337M_Tau-gene_name
Genes (246): AAMDC, ABCC5, ABCG1, ABLIM2, ACAP3, ACTR2, ADARB2, ADD2, ADGRA1, ADGRG1, AFF3, AGAP1, AGPAT4, ALG12, ANKRD30BL, APBA2, APP, ARHGAP39, ARK2C, ARL2BP, ASAP2, ATP11A, ATP2B2, ATP5F1A, AUTS2, BLCAP, CACNA1A, CACNA1C, CACNA2D1, CADM1, CALM1, CAMTA1, CDH4, CELF4, CHRNA4, CHST11, CHST8, CMIP, CSNK1D, CTBP1, CTNNB1, CTNND2, CXADR, CYP4V2, DAB1, DAZAP1, DCX, DHFR, DIP2C, DLGAP4, DNER, DPYSL3, DRAXIN, DYNLL2, EBF1, EBF3, EIF4G2, ENC1, ERMARD, FAIM2, FAM149A, FGF13, FRMD4A, FRYL, FZD1, GAP43, GAS6, GCNT1, GNG2, GPC2, GPRIN1, GPT2, GREM2, GRIA4, GSE1, H3-3B, HECTD4, HECW1, HFM1, HIVEP3, HMGCR, HMGCS1, HNRNPA2B1, HSBP1, HSP90AB1, HTT, IGFBPL1, INA, IRX2, KATNAL1, KCNJ6, KCNMA1, KCNN3, KCNQ2, KIAA0825, KIAA1549L, KIDINS220, KIF5C, KIRREL3, KLC1, KLHL29, LAMTOR3, LHFPL6, LINGO1, LMF1, LMO1, LRP1, LRRC27, LSS, LUC7L, MAML3, MAP1B, MAP1LC3B, MARCKSL1, MAT2A, MGRN1, MSANTD4, MSI2, MT-CO1, MT-CO2, MT-CO3, MT-ND1, MT-ND3, MT-ND4, MT-ND4L, MT-ND5, MTSS1, NALF1, NAPA, NAV1, NCAM1, NCOR2, NEFM, NFASC, NHLH2, NMNAT2, NNAT, NOC4L, NOVA2, NREP, NRG3, NRXN2, NSG2, NTM, NUMBL, NXN, OBSCN, ONECUT3, PAFAH1B1, PAK3, PBX1, PCBD2, PCDH11X, PCDH11Y, PDE10A, PDE3A, PDE9A, PEG10, PEPD, PGM2L1, PGRMC1, PHACTR1, PHF2, PIAS4, PID1, PISD, PLXNA2, PLXNA4, POU4F1, POU6F2, PPM1K, PPP1R9A, PTPRN2, PWWP2B, PXDN, RAB7A, RASA1, RASA3, RBFOX3, RILPL1, RIMBP2, RNF152, ROBO2, RPTOR, RTN1, RTN4, RTN4RL1, SDC3, SDK1, SEMA4D, SERINC1, SESTD1, SEZ6L, SFMBT2, SFPQ, SH3PXD2A, SHC2, SHISA7, SLC19A1, SLC1A2, SLCO5A1, SLIT3, SNTG2, SORCS2, SOX11, SOX4, STAT5B, SYT1, SYT2, SYT4, TAFA5, TBC1D22A, TBC1D31, TBCD, TCF20, THRA, TMEM178B, TMEM181, TOM1, TOMM20, TRAPPC9, TSC22D1, TSPAN13, TSPAN3, TSPYL4, TTC3, TTF1, TUBA1A, TUBA1B, TUBA1C, TUBB, TUBB2A, TUBB2B, VAV2, VPS13C, WDR86, WNK2, XKR4, XXYLT1, ZBTB7A, ZDHHC14, ZFAND5, ZNF331, ZNF407, ZNF428, ZNF516

Column: media-4.xlsx-hnRNPA2B1_MAPTWT-gene_name
Genes (1431): AAAS, AAGAB, AAK1, ABCA5, ABCC5, ABLIM1, ABLIM2, ABR, ACACA, ACAP2, ACAP3, ACAT2, ACBD6, ACIN1, ACTL6B, ACVR1B, ACVR2A, ACVR2B, ADAMTS10, ADAR, ADARB1, ADARB2, ADCY6, ADCYAP1, ADCYAP1R1, ADD1, ADD2, ADGRB1, ADGRB3, ADGRL1, ADGRL3, AFDN, AFF3, AFF4, AGAP1, AGO1, AGPAT4, AGRN, AHDC1, AHI1, AK3, AKAP12, AKAP6, AKAP8L, AKAP9, AKIRIN1, AKT2, ALDH7A1, ANK1, ANK2, ANK3, ANKIB1, ANKRD10, ANKRD11, ANKRD17, ANKRD28, ANKRD36, ANKRD36C, ANKRD44, ANKRD52, ANKRD54, ANO5, ANP32A, ANXA6, AP1G2, AP3B2, APBA1, APBA2, APBB2, APC, APC2, APP, ARF3, ARFGEF1, ARGLU1, ARHGAP21, ARHGAP33, ARHGAP5, ARHGEF10L, ARHGEF11, ARHGEF12, ARHGEF4, ARHGEF7, ARHGEF9, ARID1A, ARID1B, ARK2C, ARLN, ARMCX3, ARMCX5-GPRASP2, ARPC5, ARRB1, ARRB2, ARVCF, ASIC4, ASPHD1, ASTN1, ASXL3, ATF7IP, ATOSA, ATP11A, ATP2B1, ATP2C1, ATP6AP1, ATP6V0A1, ATP6V1A, ATP6V1G1, ATP8A1, ATP8A2, ATRX, ATXN1, ATXN7L1, ATXN7L2, ATXN7L3B, AUTS2, AVL9, AZIN1, B3GAT1, B4GALNT1, B4GALNT4, BASP1, BAZ1B, BBS7, BCL11A, BCL2L1, BCLAF1, BCOR, BEGAIN, BEX1, BEX2, BEX4, BEX5, BICD1, BICRAL, BIN1, BIRC6, BIVM, BLACAT1, BLCAP, BNC2, BPNT2, BRF1, BRINP1, BRINP3, BRWD1, BRWD3, BSN, BTNL9, C11orf58, C19orf12, C1orf21, C1orf216, C22orf39, C2CD5, C5orf24, CA11, CABIN1, CACNA1A, CACNA1C, CACNA1E, CACNA2D1, CACNB3, CACNG4, CACNG7, CACNG8, CADM1, CADM2, CADM3, CADM4, CADPS, CAMK2B, CAMK2D, CAMK2G, CAMSAP2, CAMTA1, CAPZA1, CASD1, CASTOR2, CATSPERG, CAVIN4, CBFB, CBR4, CBS, CBX1, CBX5, CBX6, CCDC136, CCDC14, CCDC88A, CCNL2, CCNT2, CCNY, CCSER1, CCSER2, CD276, CD2AP, CD46, CDC16, CDC42BPA, CDC42SE1, CDC50A, CDH2, CDH22, CDH4, CDH8, CDK13, CDK14, CDKN2D, CDS2, CELF1, CELF3, CELF4, CELF5, CENPB, CENPT, CEP170, CEP170B, CEP192, CEP85L, CEP95, CERS4, CERS5, CHD3, CHD9, CHGA, CHGB, CHORDC1, CHRNA4, CHST1, CHST8, CHTOP, CIAO1, CIC, CIRBP, CLASP1, CLASP2, CLSTN2, CLSTN3, CLVS2, CMIP, CNGB1, CNOT12, CNR1, CNTFR, CNTN1, CNTN5, CNTNAP1, CNTNAP2, CNTNAP5, COA1, COA5, COP1, COQ4, CORO1C, CORO2B, COX20, COX6C, CPE, CPEB3, CPLX2, CPSF4, CRACD, CRMP1, CSDE1, CSNK1D, CSNK2A1, CSRNP2, CTBP1, CTBP2, CTIF, CTNNA2, CTNNB1, CTNND2, CUL4A, CUX2, CXXC5, CYFIP2, CYRIB, CYTH2, DAAM1, DAB1, DAB2IP, DACH1, DAPK1, DAZAP1, DBN1, DBNL, DCAKD, DCC, DCLK1, DCLK2, DCTN1, DCUN1D2, DCX, DDAH2, DDX5, DDX6, DENND1B, DENND2A, DENND5B, DGKI, DHCR24, DHFR, DHX9, DIDO1, DIP2A, DIP2C, DIRAS1, DISP3, DLG4, DLGAP1, DLGAP3, DLGAP4, DMAP1, DMTF1, DNAH14, DNAJA1, DNAJB2, DNAJB6, DNAJC6, DNER, DNM1, DNM2, DNMT3A, DOCK3, DOK4, DOK6, DOP1A, DPYD, DPYSL2, DPYSL3, DPYSL5, DRC4, DRC8, DST, DTNA, DTX1, DUSP10, DUSP4, DYNC1H1, DYNC1I2, DYNC1LI2, DYNC2I1, DYNLL2, DYRK1A, DZIP1, EBF1, EBF2, EBF3, EDIL3, EEF1AKMT2, EFNA5, EHBP1, EIF3A, EIF4B, EIF4G3, ELAVL2, ELAVL3, ELAVL4, ELF2, ELFN1, ELMO2, ELMOD2, ELOVL6, ELP1, ELP2, EME2, ENAH, ENC1, ENSA, ENTPD4, ENTPD6, EPB41L1, EPB41L3, EPC1, EPHA6, EPHB1, EPN2, EPS15L1, ERC2, ERICH1, EVL, EWSR1, EXOC7, EXT1, EZH1, FADS1, FADS2, FAM120B, FAM13C, FAM156A, FAM156B, FAM168A, FAM168B, FAM171B, FAM193A, FAM219A, FAM219B, FAM241B, FAM53B, FAM78B, FAR1, FARP1, FBH1, FBXL16, FBXL19, FBXL5, FBXO11, FBXW4, FDFT1, FDPS, FGF14, FGF9, FGFBP3, FGFR1, FKBP3, FKRP, FLRT2, FMNL2, FNBP1L, FNDC3A, FOXO3, FOXRED1, FRMD4A, FRMD5, FRRS1L, FTO, FUBP1, FUS, FXYD7, FYN, FYTTD1, FZR1, GAB2, GABARAPL1, GABBR1, GABRB3, GAL3ST4, GALNT13, GAP43, GAS6, GBA2, GDAP1, GDAP1L1, GDF11, GFOD2, GGA1, GGT7, GLYR1, GNAI2, GNAO1, GNAQ, GNAS, GNAZ, GNB1, GNG2, GNL1, GOLGA2, GOLGA7B, GOLGA8A, GOLGA8B, GPATCH8, GPC1, GPC2, GPC6, GPCPD1, GPI, GPR153, GPR173, GPRIN3, GPSM1, GRB10, GREB1, GREB1L, GRIA2, GRIA4, GRID1, GRIK1, GRIK5, GRIP1, GRK5, GRM7, GSE1, GSK3B, GTF2I, HARS1, HCN3, HCN4, HDAC2, HDAC5, HDGFL3, HECTD4, HECW1, HERC1, HERC4, HGSNAT, HIBCH, HIC2, HIF1AN, HINT3, HIPK2, HIVEP2, HIVEP3, HM13, HMGCR, HMGCS1, HMX1, HNRNPA1, HNRNPA2B1, HNRNPC, HNRNPD, HNRNPH1, HNRNPH2, HNRNPH3, HNRNPR, HNRNPU, HOOK2, HSD11B1L, HSP90AB1, HSPA12A, HSPA13, HSPA4, HUWE1, ID4, IDI1, IFT81, IGDCC4, IGF1R, IGF2BP2, IGSF9B, INA, INPP4A, INTS10, INTS6L, IP6K2, IPO9, IQCJ-SCHIP1, ISLR2, ITM2C, ITSN1, IVNS1ABP, JAKMIP2, JAM3, JAZF1, JMJD1C, JMJD7-PLA2G4B, JPH4, KALRN, KANSL1, KAT6A, KATNAL1, KAZN, KBTBD2, KCNB2, KCNC1, KCNC3, KCNH7, KCNIP1, KCNIP2, KCNJ6, KCNK10, KCNMA1, KCNQ2, KCTD10, KCTD12, KCTD16, KCTD8, KDM1A, KDM5B, KDM6B, KHDRBS2, KIDINS220, KIF1A, KIF1B, KIF21A, KIF21B, KIF26B, KIF3B, KIF5C, KIFAP3, KIRREL1, KIRREL3, KLC2, KLF12, KLF7, KLHDC10, KLHL14, KLHL22, KLHL24, KLHL29, KMT2C, KMT2E, KPNA4, KRABD2, KRABD5, LANCL2, LARGE1, LBH, LBR, LCOR, LDB1, LDLRAD4, LENG8, LHFPL4, LHFPL6, LHX9, LIN7C, LINGO1, LINGO2, LMBR1L, LMNA, LMO1, LMO4, LMX1B, LNPEP, LOC102724560, LPCAT4, LPGAT1, LRFN5, LRP1, LRP1B, LRP8, LRRC3, LRRC41, LRRC49, LRRC4B, LRRC4C, LRRC8D, LRRFIP1, LRRN2, LRRTM4, LSAMP, LSS, LUC7L3, LYSMD1, LZTS3, MACF1, MACROH2A1, MADD, MAGI1, MAGI2, MAGI3, MAML3, MAN2A2, MAP1B, MAP1LC3B, MAP2, MAP3K12, MAP3K2, MAP4K3, MAP4K4, MAP4K5, MAP6, MAP7, MAP7D1, MAPK10, MAPK8, MAPK8IP1, MAPK8IP3, MAPK9, MAPKBP1, MAPRE2, MAPRE3, MAPT, MARCHF6, MARCKS, MARCKSL1, MARK1, MARK3, MAST1, MAT2A, MATCAP1, MATR3, MBOAT2, MCF2L2, MCL1, MCM3AP, MDGA1, MDGA2, MECP2, MED13, MED13L, MED15, MED4, MEGF8, MEIS3, MEMO1, MEX3A, MGAT1, MGAT3, MGAT4C, MGAT5, MICAL1, MICAL3, MICU2, MICU3, MKRN1, MLLT6, MMP16, MOB1B, MORF4L1, MPDZ, MPHOSPH6, MPP3, MPRIP, MRPS25, MRS2, MSANTD2, MSI2, MSMO1, MT-CO3, MT-ND5, MTA1, MTDH, MTF2, MTMR4, MTMR6, MTMR7, MTSS1, MTURN, MTUS2, MTX2, MVD, MXD4, MYCBP2, MYH10, MYL6, MYO5A, MYO9B, MYT1L, MZF1, MZT2A, N4BP2L2, NAA35, NAALAD2, NAGK, NALF1, NAP1L1, NAP1L5, NAPB, NAPG, NARF, NASP, NAV1, NAV2, NBDY, NBEA, NBPF15, NCAM1, NCAM2, NCAN, NCKAP1, NCOA1, NCOA2, NCOR1, NCOR2, NDFIP1, NDRG4, NDST1, NDST4, NDUFA10, NDUFAF7, NDUFB2, NDUFS1, NDUFV3, NEBL, NEDD4L, NEFM, NEGR1, NES, NFASC, NFE2L1, NIN, NINL, NIPSNAP1, NISCH, NKAIN1, NKAIN2, NKAIN3, NLGN1, NLK, NMNAT2, NOL4L, NONO, NOVA1, NOVA2, NPAS3, NPDC1, NPIPB3, NPTN, NRCAM, NREP, NRF1, NRG1, NRG2, NRG3, NRN1, NRXN1, NRXN2, NSD2, NSD3, NSG1, NSG2, NTM, NUCLEOLIN, NUDCD3, NUDT21, NUDT3, NUMA1, NUP42, NUP93, NXPH4, NYAP1, OAZ2, ODF2L, OGA, OGG1, OGT, OLFM3, ONECUT1, ONECUT2, OPA1, ORMDL3, OSGEP, P2RX3, PACS2, PAK1, PALM, PALS2, PAM, PANK2, PANK3, PATE2, PBX1, PBX3, PCBD2, PCBP3, PCBP4, PCDH1, PCDH11X, PCDH11Y, PCDH19, PCDH7, PCDH9, PCGF2, PCM1, PCMTD1, PCMTD2, PCNP, PCNX1, PCNX2, PCSK2, PCSK7, PDAP1, PDCD7, PDE4B, PDE4D, PDE9A, PDPK1, PEG10, PELI2, PEX3, PFDN6, PGBD5, PGM2L1, PGP, PHACTR1, PHC2, PHF14, PHIP, PHRF1, PI4KA, PIAS2, PIK3CB, PIP4K2B, PIP5K1A, PITPNB, PITPNM3, PJA2, PKIB, PLCG1, PLCL1, PLCXD3, PLD3, PLEKHA1, PLEKHA5, PLEKHA6, PLEKHB2, PLEKHH1, PLPPR1, PLXNA1, PLXNA4, PLXNB1, PNISR, PNMA2, PNMA8A, PNMA8C, PNN, PODXL2, POMK, POMT1, POTEF, POU4F1, PPFIA2, PPIA, PPIP5K2, PPM1E, PPM1F, PPP1CC, PPP1R21, PPP2R2B, PPP2R2C, PPP3CA, PPP3CB, PPP4R3B, PQBP1, PRDM2, PREPL, PRICKLE2, PRKAR1A, PRKAR2B, PRKCB, PRKCE, PRKG1, PRMT2, PRPF38A, PRPF38B, PRRC2A, PRRC2B, PRRC2C, PRRT2, PRXL2A, PSAP, PSD, PSD2, PSMD4, PSPC1, PTBP2, PTK2, PTOV1, PTPN12, PTPN5, PTPRD, PTPRF, PTPRG, PTPRK, PTPRN2, PTPRS, PTTG1IP, PUM1, PUM2, PXYLP1, QSOX1, QTRT1, RAB11A, RAB11FIP3, RAB11FIP4, RAB21, RAB3C, RAB5A, RAB6A, RAB6B, RABGAP1L, RAD23B, RAD54L2, RAF1, RAI1, RALGPS1, RALYL, RANBP17, RAP1A, RAPGEF2, RASA1, RASAL2, RBBP7, RBFOX2, RBFOX3, RBM25, RBM26, RBM33, RBM4, RBM5, RBM6, RBM8A, RBMS1, RBX1, RCOR3, RDH11, REEP1, REEP2, REPS1, RER1, RERE, RFX3, RGMA, RGMB, RGP1, RGPD6, RHOBTB2, RIMBP2, RIMKLB, RIMS1, RIMS2, RIOK3, RIPOR1, RMND5A, RNF130, RNF144A, RNF146, RNF150, RNF152, RNF220, ROBO1, ROBO2, RORA, RPAIN, RPL10, RPL14, RPL37, RPL7, RPS6KA3, RPS6KL1, RSPRY1, RSRP1, RTN1, RTN3, RTN4, RTN4RL1, RUFY3, RUNX1T1, SACM1L, SAMD14, SAMD3, SAMD4B, SAMD5, SAP18, SARM1, SBDS, SBK1, SC5D, SCAF8, SCAMP5, SCD, SCD5, SCN1A, SCN2A, SCN3A, SCN3B, SCN9A, SCOC, SCRN1, SCUBE1, SDC3, SDK1, SDR39U1, SEC14L1, SECISBP2, SELENOI, SEMA4D, SEMA6C, SEMA6D, SENP6, SENP7, SEPTIN11, SEPTIN2, SEPTIN3, SEPTIN5, SEPTIN7, SERF2, SERINC1, SERINC3, SESTD1, SETBP1, SETD2, SETD5, SEZ6L, SFPQ, SFXN3, SGIP1, SH2B2, SH3BP2, SH3BP5, SH3PXD2A, SHANK1, SHANK3, SHC2, SHC3, SHC4, SHF, SHTN1, SIAH1, SIPA1L2, SIRT2, SKI, SKIDA1, SKIL, SLC17A6, SLC23A2, SLC24A4, SLC25A27, SLC25A29, SLC2A11, SLC35E3, SLC35F1, SLC35H1, SLC37A1, SLC38A1, SLC39A6, SLC4A8, SLC7A6, SLC8A1, SLIT1, SLIT2, SLIT3, SMARCA4, SMARCA5, SMARCD3, SMC1A, SMG5, SMG6, SMG9, SMPD4, SMYD3, SNAP91, SNAPC3, SNCA, SNPH, SNRNP70, SNRPN, SNX1, SOBP, SOCS7, SOD2, SORBS1, SORBS2, SORCS2, SOS1, SOX11, SOX4, SPACA6, SPCS2, SPIN1, SPMIP6, SPOCK1, SPPL3, SPRED2, SPTAN1, SPTBN1, SPTLC1, SRCIN1, SREBF2, SRGAP1, SRGAP3, SRP14, SRP9, SRPK2, SRRM2, SRRM3, SRRM4, SRSF5, SRSF8, SSBP2, SSBP3, SSBP4, SSH2, ST3GAL2, ST7, ST8SIA1, ST8SIA2, STAU2, STK38, STMN1, STMN2, STMN4, STOX2, STRBP, STRN4, STX16, STX2, STX7, STXBP1, SULF2, SUN1, SYMPK, SYN3, SYNGR1, SYP, SYT1, SYT14, SYT4, SYT5, SYT6, SYT7, TACC2, TAF15, TAFA2, TAFA5, TAGLN3, TANC2, TAOK1, TAOK2, TARBP1, TARDBP, TBC1D5, TBCK, TBKBP1, TBL1XR1, TCEAL2, TCEAL3, TCEAL4, TCF12, TCF20, TCF25, TENM4, TENT4B, TET3, TFCP2, TGFBR1, THAP4, THOC1, THOC5, THSD7A, TIA1, TLE3, TLE5, TMCC1, TMED8, TMEFF2, TMEM132A, TMEM163, TMEM178A, TMEM178B, TMEM181, TMEM242, TMEM25, TMEM33, TMEM8B, TMOD2, TMTC1, TMTC3, TNIK, TNK2, TNKS, TNPO1, TNRC18, TNRC6A, TNRC6B, TNRC6C, TOMM20, TOP6BL, TP53BP1, TP53I11, TPD52L2, TPM4, TPPP, TPR, TPTEP2-CSNK1E, TRA2A, TRA2B, TRAK1, TRAPPC11, TRIM3, TRIM33, TRIM36, TRIM41, TRIM44, TRIM46, TRIM9, TRIO, TRIOBP, TRIP12, TRPC1, TRPM3, TSC22D1, TSLIG2, TSNARE1, TSPAN13, TSPAN14, TSPAN3, TSPOAP1, TSPYL1, TSPYL4, TSR2, TTBK1, TTC14, TTC17, TTC21B, TTC28, TTC3, TTLL3, TTLL7, TTYH3, TUB, TUBA1A, TUBB2B, TULP4, TUSC3, TUT4, TXNDC15, U2AF2, UBA1, UBAP1L, UBE2D3, UBE2E2, UBE2E3, UBE2G2, UBE2H, UBE2K, UBE2L6, UBE2N, UBE2QL1, UBE2W, UBE3C, UBL3, UBR5, UBXN1, UBXN4, UBXN7, UCHL1, UFM1, UGGT2, UGP2, ULK2, UNC50, UNC5C, UNC5D, UNC79, UPF3A, UQCRC1, USP14, USP22, USP3, USP32, USP33, USP47, USP48, VASH2, VAV2, VCP, VGF, VPS13A, WASHC1, WDFY3, WDR6, WDR82, WDR86, WNK1, WNK2, WSB1, XKR4, XKR6, XKR7, XPO1, XPR1, XRCC5, XRN2, YBX1, YEATS2, YLPM1, YME1L1, YPEL1, YTHDC1, YWHAG, YWHAZ, ZBED5, ZBTB12, ZBTB4, ZBTB48, ZC2HC1A, ZC3H13, ZC3H7B, ZC3H8, ZDHHC11, ZDHHC11B, ZDHHC21, ZDHHC22, ZEB1, ZFAND3, ZFC3H1, ZFP90, ZFTRAF1, ZFYVE16, ZKSCAN1, ZMIZ1, ZMIZ2, ZMYM2, ZMYND8, ZNF148, ZNF207, ZNF250, ZNF266, ZNF292, ZNF300, ZNF316, ZNF326, ZNF33B, ZNF382, ZNF385D, ZNF423, ZNF428, ZNF439, ZNF440, ZNF445, ZNF462, ZNF471, ZNF48, ZNF512B, ZNF528, ZNF532, ZNF608, ZNF609, ZNF618, ZNF638, ZNF652, ZNF69, ZNF697, ZNF718, ZNF730, ZNF768, ZNF789, ZNF804A, ZNF821, ZNF875, ZNF883, ZNF891, ZNF91, ZNHIT6, ZNRF1, ZSCAN18, ZSWIM5, ZSWIM9

Column: media-4.xlsx-hnRNPA2B1_MAPTKO-gene_name
Genes (846): AAAS, AASDHPPT, ABCA5, ABCC5, ACAP3, ACVR1B, ACVR2A, ACVR2B, ADAMTS10, ADARB1, ADARB2, ADCY6, ADD1, ADD2, ADGRB1, ADGRB3, ADGRL1, ADGRL3, AFDN, AFF3, AFF4, AGAP1, AGO1, AGPAT4, AGRN, AHDC1, AKAP12, AKIRIN1, AKT2, ANK2, ANK3, ANKRD10, ANKRD11, ANKRD28, ANKRD36, ANKRD36C, AP1G2, AP3B2, APBA1, APBB2, APC, APC2, ARF3, ARFGEF1, ARGLU1, ARHGAP32, ARHGAP33, ARHGEF11, ARHGEF12, ARHGEF9, ARID1B, ARK2C, ARMCX3, ASIC4, ASPHD1, ASTN1, ASXL3, ATOSA, ATP11A, ATP2C1, ATP8A2, ATP9A, ATXN7L2, AUTS2, AVL9, B3GAT1, BASP1, BCL11A, BCOR, BEGAIN, BEX1, BEX2, BEX4, BICRAL, BIN1, BIRC6, BLACAT1, BLCAP, BNC2, BPNT2, BPTF, BRF1, BRINP1, BRINP3, BRWD3, BSDC1, BSN, BTNL9, C1orf21, C1orf216, C2CD5, CA11, CABIN1, CACNA1C, CACNA1E, CACNA2D1, CACNG4, CACNG7, CACNG8, CADM1, CADM2, CADM3, CADM4, CADPS, CALCOCO1, CAMK2B, CAMK2G, CAMTA1, CASD1, CASTOR2, CATSPERG, CAVIN4, CBX1, CCDC136, CCDC88A, CCNT2, CCSER1, CD276, CDC42BPA, CDC42SE1, CDC50A, CDH2, CDH4, CDH8, CDK19, CDS2, CELF1, CELF3, CELF4, CELF5, CEP170B, CEP85L, CERS5, CHD3, CHGB, CHRNA4, CHST8, CIC, CIRBP, CLASP1, CLASP2, CLSTN2, CMIP, CNOT12, CNR1, CNTFR, CNTN5, CNTNAP1, CNTNAP2, CNTNAP5, COA5, COP1, COQ4, CORO1C, CPLX2, CRACD, CRMP1, CSRNP2, CSRNP3, CTBP1, CTBP2, CTIF, CTNNA2, CTNND2, CUX2, CYRIB, CYTH2, DAB1, DACH1, DAPK1, DBN1, DBNL, DCAKD, DCLK1, DCLK2, DCTN1, DCUN1D2, DCX, DDAH2, DDX5, DENND2A, DGKI, DHX9, DIDO1, DIP2A, DIP2C, DLG4, DLGAP4, DNAJA1, DNAJB2, DNER, DNM1, DNMT3A, DOK4, DOK6, DPYD, DPYSL2, DPYSL3, DRC4, DST, DUSP8, DYNC1I2, DYNC1LI2, DYNC2I1, DYNLL2, DZIP1, EBF1, EBF2, EBF3, EDIL3, EFNA5, EHBP1, EIF4G3, ELAVL2, ELAVL3, ELAVL4, ELFN1, ELMO2, ELOVL6, ENAH, ENOX1, ENSA, ENTPD6, EPB41L1, EPC1, EPHA6, EPHB1, ERC1, ERC2, EVL, EWSR1, EXOC7, FADS2, FAM120B, FAM168A, FAM168B, FAM171A1, FAM219A, FAM219B, FAM241B, FAN1, FAR1, FARP1, FBXL16, FBXL19, FDPS, FEM1B, FGF9, FGFBP3, FKBP3, FLRT2, FMNL2, FNBP1, FNBP1L, FNDC3A, FRMD4A, FRMD5, FUS, FYN, GAB2, GABARAPL1, GABBR1, GABRB3, GAL3ST4, GALNT13, GAP43, GAS6, GDAP1L1, GGT7, GLYR1, GNAO1, GNAQ, GNB1, GNG2, GNL1, GOLGA7B, GOLGA8A, GPC1, GPC2, GPI, GPR153, GPR173, GPSM1, GREB1, GRIA4, GRID1, GRIK1, GRIK5, GRIP1, GRK3, GSE1, GSK3B, GTF2I, HCN3, HDGFL3, HECTD4, HECW1, HIBCH, HIC2, HIPK2, HIVEP3, HM13, HMGCR, HMGCS1, HMX1, HNRNPA1, HNRNPA2B1, HNRNPD, HNRNPH1, HNRNPH2, HNRNPH3, HNRNPR, HNRNPU, HSP90AB1, HSPA12A, HUWE1, IDI1, IGDCC4, IGF1R, IGF2BP2, IQCJ-SCHIP1, ISLR2, ITSN1, JAKMIP2, JAZF1, JPH4, KALRN, KAZN, KBTBD2, KCNB2, KCNC3, KCNH7, KCNIP2, KCNJ6, KCNK10, KCNQ2, KCTD10, KCTD12, KCTD16, KDM1A, KDM6B, KHDRBS2, KIDINS220, KIF1A, KIF1B, KIF26B, KIF3B, KIF5C, KIRREL3, KLC2, KLF12, KLF7, KLHL22, KLHL29, KMT2C, KMT2E, KPNA4, KRABD5, LANCL2, LARGE1, LARP1, LBH, LCOR, LDB1, LENG8, LHFPL4, LHFPL6, LINGO1, LMNA, LMX1B, LPGAT1, LRFN5, LRP1B, LRRC41, LRRC4C, LRRFIP1, LSAMP, LSS, LZTS3, MACF1, MACROH2A1, MADD, MAGI1, MAGI2, MAML3, MAP1B, MAP2, MAP3K2, MAP4K4, MAP6, MAP7D1, MAPK10, MAPK11, MAPK8, MAPK8IP1, MAPK8IP3, MAPK9, MAPKBP1, MAPRE2, MAPRE3, MAPT, MARCKS, MARCKSL1, MARK3, MAST1, MAT2A, MATCAP1, MATR3, MBOAT2, MCL1, MCM3AP, MDGA1, MDGA2, MEGF8, MEMO1, MEX3A, MGAT4C, MICAL3, MICU2, MON2, MPRIP, MRPS25, MSI2, MSMO1, MT-CO3, MTA1, MTMR4, MTSS1, MTURN, MXD4, MYCBP2, MYL6, MYO5A, MYO9B, MYT1, MYT1L, MZF1, N4BP2L2, NAGK, NALF1, NAP1L1, NAP1L5, NAPB, NARF, NASP, NAV2, NBDY, NBEA, NCAM1, NCAM2, NCAN, NCKAP1, NCOA2, NCOR2, NDFIP1, NDRG4, NDST1, NDST4, NDUFA10, NDUFS1, NDUFV3, NEDD4L, NEFM, NEGR1, NFASC, NFX1, NIPSNAP1, NISCH, NKAIN1, NKAIN2, NKAIN3, NLGN1, NMNAT2, NOL4L, NOVA2, NPAS3, NPDC1, NPTN, NRCAM, NREP, NRF1, NRG1, NRG3, NRN1, NRXN1, NRXN2, NSD2, NSD3, NSG1, NSG2, NTM, NUCLEOLIN, NUDT3, NUMA1, NUP93, NYAP1, ODF2L, OGA, OGG1, OGT, OLFM3, ONECUT2, ORMDL3, P2RX3, PALM, PAM, PANK3, PBX1, PBX3, PCBP3, PCBP4, PCDH11Y, PCDH19, PCDH7, PCDH9, PCM1, PCNP, PCNX1, PDAP1, PDE4D, PDE9A, PELI2, PEX5, PGBD5, PGM2L1, PHACTR1, PHC3, PHRF1, PI4KA, PIP4K2B, PIP5K1A, PLCG1, PLCXD3, PLEKHA1, PLEKHA5, PLEKHA6, PLPPR1, PLXNA4, PLXNB1, PLXNB2, PNISR, PNMA2, PNN, POMK, POMT1, POTEF, POU4F1, PPP1CC, PPP2R2B, PPP4R3B, PREPL, PRICKLE2, PRKAR1A, PRKCB, PRKCE, PRKG1, PRMT2, PRRC2A, PRRC2B, PRRC2C, PRRT2, PRXL2A, PSD, PSD2, PSPC1, PTBP2, PTOV1, PTPN5, PTPRD, PTPRF, PTPRG, PTPRK, PTPRN2, PTPRS, PTTG1IP, PUM2, QSOX1, R3HDM1, RAB11FIP3, RAB11FIP4, RAB5A, RAB5B, RAB6B, RABGAP1L, RAD23B, RAD54L2, RAI1, RALGPS1, RALYL, RANBP17, RAPGEF2, RASA1, RASAL2, RBFOX2, RBFOX3, RBM25, RBM33, RBM6, RBMS1, RCOR3, RDH11, REEP2, RERE, RFX3, RGMB, RGP1, RGS17, RIMBP2, RIMKLB, RIMS2, RNF123, RNF130, RNF146, RNF152, RNF220, ROBO1, ROBO2, RORA, RPAIN, RPL14, RPL37, RPL7, RPRM, RPS6KA3, RPS6KL1, RTN1, RTN3, RTN4, RTN4RL1, RUNX1T1, SACM1L, SBK1, SCAMP5, SCD5, SCN2A, SCN3A, SCN3B, SCRN1, SCUBE1, SDC3, SDR39U1, SEC14L1, SECISBP2, SELENOI, SEMA6C, SEMA6D, SEPTIN11, SEPTIN3, SEPTIN5, SERF2, SERINC2, SERINC3, SETBP1, SETD5, SFPQ, SGIP1, SH3BP2, SH3BP5, SH3PXD2A, SHANK1, SHANK3, SHOC2, SLC24A4, SLC25A29, SLC2A11, SLC35F1, SLC38A1, SLC4A8, SLC8A1, SLIT1, SLIT3, SMARCA4, SMARCD3, SMC1A, SMG5, SMPD4, SNAPC3, SNCA, SNPH, SNRNP70, SORBS1, SORBS2, SORCS2, SORT1, SOX11, SOX4, SPCS2, SPIN1, SPMIP6, SPTAN1, SPTLC1, SRCIN1, SREBF2, SRGAP3, SRRM2, SRRM3, SRRM4, SRSF10, SRSF4, SSBP2, SSBP3, ST7, ST8SIA1, ST8SIA2, STAU2, STMN1, STMN2, STMN4, STOX2, STRBP, STRIP1, STX16, STXBP1, SUN1, SYN3, SYP, SYT1, SYT14, SYT5, SYT7, TACC2, TAF15, TAFA2, TAFA5, TAGLN3, TANC2, TARBP1, TARDBP, TBKBP1, TBL1XR1, TCEAL2, TCEAL3, TCEAL4, TENM4, TET3, THSD7A, TLE5, TMEFF2, TMEM132A, TMEM163, TMEM178A, TMEM178B, TMEM181, TMEM242, TMEM25, TMEM33, TNIK, TNPO1, TNRC18, TNRC6A, TNRC6B, TNRC6C, TOMM20, TP53BP1, TP53I11, TPD52L2, TPTEP2-CSNK1E, TRA2A, TRIM3, TRIM33, TRIM44, TRIO, TRIOBP, TRIP12, TRPC1, TSPAN14, TSPAN3, TTC14, TTC28, TTC3, TTLL7, TTYH3, TUB, TUBA1A, TUBB2B, TULP4, UBA1, UBE2G2, UBE2H, UBE2K, UBE3C, UBR5, UBXN4, UFM1, UGP2, UNC5D, UNC79, UQCRC1, USP3, USP32, WASHC1, WDFY3, WDR6, WDR82, WDR86, WNK1, WNK2, WSB1, XKR4, XKR6, XPO1, XPR1, YBX1, YLPM1, YME1L1, YWHAG, YWHAZ, ZBED5, ZBTB12, ZBTB4, ZC3H13, ZDHHC11B, ZDHHC22, ZEB1, ZFAND3, ZFP90, ZMIZ1, ZMIZ2, ZMYM2, ZMYND8, ZNF189, ZNF207, ZNF292, ZNF300, ZNF316, ZNF326, ZNF33B, ZNF362, ZNF385D, ZNF423, ZNF428, ZNF462, ZNF471, ZNF48, ZNF528, ZNF587, ZNF608, ZNF618, ZNF638, ZNF652, ZNF69, ZNF697, ZNF789, ZNF804A, ZNF891, ZNF91
